Gene lists read by software from the paper's tables and supplementary files (Rummagene). Names were converted to human gene symbols, whatever the organism studied; row order is not kept.

Genes (8): CCL2, CYP7A1, FAS, GAPDH, HMGCR, IL6, LDLR, SREBF2
Column: mmc1.docx-0-Genes
Caption: Multimedia component 1

Paper: PMC9467908
